Paper: PMC7486101
Source: Rummagene, which extracts columns of genes from supplementary tables. Genes are given as human symbols even where the study used another organism, and not in the table's order.

Column: abc0367_Data_file_S1.xlsx-Sheet1-Target
Caption: abc0367_Data_file_S1.xlsx
Genes (9): DOT1L, EZH2, KDM1A, KDM6B, PRMT3, PRMT5, SETD7, SMYD2, WDR5
